Paper: PMC13643518
Source: Rummagene, which extracts columns of genes from supplementary tables. Genes are given as human symbols even where the study used another organism, and not in the table's order.

Column: v1.xml-Table_1-Primary_gene
Genes (5): TUBB3 TUBA4A TUBB4A TUBA1A TUBB
